Gene lists read by software from the paper's tables and supplementary files (Rummagene). Names were converted to human gene symbols, whatever the organism studied; row order is not kept.

Genes (7): PPP1R26 NOC2L KITLG RNF123 MDM4 TRIM71 MDM2
Column: 12929_2022_Article_818.nxml--E3_ligase
Caption: pRb can be target of several E3 ligases (Table **1**)  E3 ubiquitin ligases that target pRb for ubiquitinationTRIM71RNF123NRBE3MDM2MDMXNIRSCFSKP2hUTP14aCullin 2E6AP

Paper: PMC9161509
